Source: Rummagene, which extracts columns of genes from supplementary tables. Genes are given as human symbols even where the study used another organism, and not in the table's order.

Genes (54): CCR7, CD80, EGFR, KDR, CD4, IFNG, GATA3, CD27, SDC1, PTPRC, PECAM1, PCNA, STING1, EIF2AK2, CD19, PML, BRD7, VIM, LAG3, CD68, FCGR1A, CEACAM8, CD69, LAIR1, CSF1R, FOXO1, CD38, ITGAE, CD14, CD163, MRC1, SQSTM1, GFAP, PROM1, CD33, CD209, IL3RA, HAVCR2, ABCC1, HLA-A, CD2, CD86, IDO1, IRF1, CTLA4, TNFRSF4, CR2, FUT4, AIF1, CD28, PDCD1LG2, BANF1, CD274, CD83
Column: 41597_2019_Article_332.nxml--Name
Caption: antibodies for two hours at RT in the dark. Slides were then washed with **1**  Antibody Unique IdentifiersCD68CD3CD11aCD15CD16CD19CD25CD28CD38CD45CD64CD80CD83CD86CD123CD69CD206EpCamHer2CD1cCD305CD134CD103Ki67CD138TIM1CD27CD49bCD33ABCC1IFNGGATA3pH2AXAnnexin VNFATc1Beta-cateninVIMCD66bCD133VEGFR2pAurSTINGIRF1PD-L1Beta-TubulinpH3CD45RCD4FoxP3KeratinCD11cVinculinGFAPCD8aCD20aSMARunX3CD11bCD45RBTIM3EGFRPDL2PCNALaminA/CAxlLAG3CD115g TubulinTDP43Lamin BIBA1CD14FibronectinHLA-ACD1aPD-1CD21SQSTM1FOXO1AS100aBANF1CTLA4PMLCD163PKRCD2BRD7CD31CD45ROIDORORyTCCR7CD209p-cJunArl13bHoechst 33342

Paper: PMC6917801
